Paper: PMC4262143
Source: Rummagene, which extracts columns of genes from supplementary tables. Genes are given as human symbols even where the study used another organism, and not in the table's order.

Column: 12879_2013_Article_4052.nxml--Cytokine_pg_ml
Caption: while in Ascaris-worm challenged cells, TNFα median was highest in the egg+IgEhi subgroup (Table **5**)  Cytokine production responses to Ascaris crude antigen stimulation in HIV-infected subgroupsPro-inflammatoryIL-6IL-8TNF-alphaAnti-inflammatoryIL-1RAType one (Th 1 )IL-2IFN-gammaIP-10GM-CSFType two (Th 2 )IL-4IL-5IL-13RegulatoryIL-10
Genes (9): CXCL10, IFNG, IL10, IL13, IL2, IL4, IL5, IL6, TNF
